Paper: PMC12782156
Source: Rummagene, which extracts columns of genes from supplementary tables. Genes are given as human symbols even where the study used another organism, and not in the table's order.

Column: ALZ-22-e71063-s002.xlsx-STable1-Unnamed_2
Genes (1484): ABCC6 ABCD4 ABCF3 ABL1 ABL2 ACADVL ACAT1 ACAT2 ACHE ACOX1 ACP5 ACRV1 ACTMAP ACTN4 ACVR1B ACVR2B ACVRL1 ACY3 ADAM10 ADAM17 ADAM28 ADAM7 ADCYAP1 ADGRD1 ADGRE5 ADH4 ADM2 AFAP1L2 AGAP2 AGO3 AGRP AIFM1 AIM2 AK1 AK2 AKR1B1 AKT2 ALAD ALDH3A1 ALDH6A1 ALK ALKAL2 ALKBH2 ALOX15B AMH AMMECR1L AMPD2 AMPH AMY1A ANKMY2 ANKRD46 ANKS3 ANPEP ANTKMT ANXA10 ANXA5 ANXA7 ANXA9 AP1AR AP1B1 APBB1 APCS APEX2 APLN APOA5 APOB APOC1 APOD APOE APOL3 APPL1 ARB2A ARF1 ARHGAP45 ARHGAP6 ARHGDIA ARHGEF7 ARID1A ARL2BP ARL6 ARL6IP1 ARPC2 ARPC5 ARPP21 ARSA ARSK ARTN AS3MT ASAP3 ASCC1 ASF1B ASH1L ASH2L ASIC4 ATF3 ATOX1 ATP23 ATP5F1B ATP5MF ATP5PB ATP6V1C2 ATXN10 AZIN1 B3GALT1 B3GLCT B3GNT4 B3GNT6 B3GNT8 BACH1 BAG1 BAG4 BAG6 BAIAP2 BAMBI BCAR3 BCAT2 BCL2A1 BCL2L1 BCL2L10 BCL7A BDH2 BDP1 BEX2 BEX4 BGN BICDL1 BIRC5 BLOC1S6 BMERB1 BMP1 BMP15 BMPR1B BNIP3 BOLA2 BPHL BPIFA1 BRAF BRD2 BRK1 BRMS1L BTC BTG1 BTK BTLA BTN1A1 BTNL9 BUB1 BZW2 C12orf76 C16orf54 C18orf32 C1QC C1QL1 C1QL4 C1QTNF9 C1orf162 C2 C21orf91 C22orf15 C22orf23 C2orf66 C3 C4orf36 C5orf46 C5orf63 C6orf89 C7 C9 CA3 CA5B CA9 CAB39L CADPS2 CALN1 CAMK1D CAMK4 CAPN9 CARD9 CARHSP1 CASK CASQ1 CASS4 CASTOR1 CAV2 CAV3 CAVIN1 CBX2 CBX7 CCDC134 CCDC51 CCDC59 CCDC89 CCDC90B CCDC92 CCDC97 CCL1 CCL15 CCL17 CCL22 CCL25 CCL3L1 CCL7 CCN2 CCN3 CCN5 CCNA2 CCNB1 CCNH CD200R1 CD209 CD28 CD2AP CD300LG CD3E CD3G CD40LG CD47 CD48 CD7 CD70 CD74 CD80 CD8A CD8B CDC42EP4 CDCP1 CDH15 CDH20 CDH4 CDK2AP2 CDKN2D CDSN CDY1 CDYL2 CEACAM16 CEACAM19 CEACAM21 CEACAM4 CEACAM7 CEBPB CEL CENPW CERS5 CES1 CES3 CETN1 CETN2 CFAP300 CFAP36 CFB CFD CFDP1 CFH CFHR1 CFHR3 CFHR5 CFI CFP CGB3 CGGBP1 CHEK2 CHKB CHMP2A CHST11 CHST14 CHST2 CHST5 CHST9 CILP CIRBP CKM CKMT1A CKMT2 CLEC7A CLIC4 CLNK CLPP CLPS CMPK1 CMTM4 CNDP1 CNEP1R1 CNGA2 CNN2 CNOT9 CNP COA3 COL15A1 COL1A1 COL2A1 COL6A1 COL6A2 COL6A5 COLEC12 COLGALT2 COMMD1 COMMD5 COMMD6 COMP COPS5 COQ10A COQ5 COX4I2 COX5B COX7A1 CPLX2 CPNE1 CPNE6 CRAT CREBL2 CREM CRIM1 CRISPLD2 CRMP1 CROT CRP CSAG1 CSF2RA CSF2RB CSF3R CSMD1 CSNK1D CSNK2A2 CSTF1 CSTL1 CSTPP1 CTAG1A CTCF CTDSP1 CTF1 CTHRC1 CTNNA1 CTNNB1 CTPS1 CTRC CTRL CTSB CTSC CTSE CTSF CXCL11 CXCL12 CXCL3 CXCL8 CYB5R1 CYB5R3 CYGB CYP2C19 CYRIA CYTH2 CYTH3 DAO DAPK2 DAXX DAZAP1 DBNDD1 DCAF12 DCTPP1 DDAH1 DDHD2 DDX25 DEFA1 DEFB1 DEFB103A DEFB106A DEFB107A DEFB110 DEFB113 DEFB119 DEFB125 DEFB127 DEFB136 DENND10 DESI1 DFFA DGCR6 DHRS4 DHX58 DHX9 DIAPH1 DIDO1 DKK1 DKK2 DKK4 DKKL1 DLG2 DLG4 DLGAP4 DLST DLX2 DMRTB1 DMTN DNAI1 DNAJB13 DNAJB2 DNAJB6 DNAJC1 DNAJC16 DNAJC27 DNAJC4 DNALI1 DNMT3L DPEP2 DPH2 DPH7 DPP10 DPP4 DPY30 DPYSL4 DTNA DUSP15 DUSP16 DUSP19 DUSP23 DUSP28 DVL2 DYNC1LI2 DYNLRB2 DYNLT1 DYRK1A E2F5 EBI3 ECE1 EDAR EDDM3B EDN1 EDN3 EEA1 EEF1A1 EEF1AKMT1 EEF1E1 EGFLAM EHD4 EIF1AX EIF2A EIF3B EIF3G EIF4A2 EIF4A3 EIF4E2 EIF4G2 EIF4G3 ELAC1 ELAPOR1 ELAPOR2 EMC2 EMG1 ENO3 ENPP3 ENSA ENTPD1 ENTPD2 ENTPD3 ENTREP1 EPHA1 EPHA8 EPHX2 EPOR EPS8L2 EQTN ERAP1 ERMAP ERN1 ERO1B ERP29 ERP44 ETHE1 ETNK1 ETV4 ETV7 EWSR1 EXOSC1 EYA2 EYS F3 F9 FABP12 FABP4 FADD FAHD1 FAM107A FAM110A FAM151B FAM171A2 FAM204A FAM221A FAM234B FAM3A FAM3B FANCF FANCL FAP FATE1 FBL FBLN1 FBP2 FBXL5 FBXO28 FCAR FCGR2B FCRL1 FCRL4 FCRLA FEV FGF17 FGF2 FGF4 FGF7 FGFBP1 FGFBP3 FGL1 FH FHOD1 FJX1 FLNA FLRT3 FLT3 FNDC4 FNTA FOXC2 FOXJ2 FOXL2 FOXP4 FRRS1L FRZB FTCD FTHL17 FUBP1 FUT3 FXN FXR1 FXYD2 FYN G3BP1 G6PD GAB1 GABARAP GABARAPL1 GABBR2 GABPB1 GAGE2D GAL3ST1 GAN GATAD1 GBA1 GBP1 GBP2 GCDH GCK GDF10 GDF5 GDF7 GDI1 GDNF GEMIN6 GFER GH2 GHRL GID8 GINS1 GIPC1 GLA GLIPR1 GLP1R GLUD1 GLYAT GLYATL2 GMNN GMPR GMPR2 GNAI1 GNMT GOLPH3L GP1BB GP5 GPC3 GPN1 GPNMB GPR101 GPX2 GPX3 GRAMD1C GRB10 GRHPR GRID1 GRK5 GRP GSK3B GSN GSS GSTA1 GSTM3 GSTM5 GSTP1 GSTT1 GSTT2B GTF2E1 GTF2E2 GUCA1B GUCD1 GZMA GZMB GZMH GZMK GZMM H1-10 HABP2 HAT1 HAVCR2 HBG2 HDAC2 HDAC8 HDHD2 HECTD3 HEPACAM2 HEPH HEPHL1 HERC4 HERPUD2 HES3 HEXIM2 HGF HHEX HHLA2 HIBADH HIBCH HIKESHI HINT2 HMX3 HNF4A HNRNPA0 HNRNPAB HNRNPF HNRNPH1 HNRNPLL HOMER2 HOXA5 HOXD4 HRAS HRK HS3ST1 HS3ST3B1 HS3ST4 HSD17B1 HSD17B7 HSPA1A HSPA9 HSPB3 HSPD1 HTATIP2 HTR7 HUS1 HYAL1 ICAM1 ICAM2 ID1 IFI16 IFNA10 IFNA2 IFNB1 IFNE IFNGR2 IFNL1 IGDCC4 IGFBP6 IK IL10RA IL13 IL16 IL17A IL17B IL17F IL18 IL18R1 IL1RAP IL3 IL32 IL4 IL4I1 IL5 IL5RA IL6 ILKAP IMPDH2 INA INHBA INIP INPP4B INPP5D INSL3 INSL4 INTS3 IRF9 ITGA5 ITGA6 ITGAL ITGB6 ITLN1 ITPKA ITSN1 IZUMO4 JAG1 JAML JPH4 JPT2 KAT5 KCNRG KCTD1 KCTD17 KCTD5 KCTD7 KDSR KEL KIAA0040 KIF23 KIF3C KIR2DS2 KIRREL2 KLF9 KLHL7 KLK11 KLK3 KLK4 KLK5 KLRB1 KLRG2 KMT5C KNG1 KPNA4 KPNA6 KRT18 KRT20 KRT72 KRTDAP KTI12 KXD1 KYAT3 KYNU L3MBTL2 LAG3 LAIR2 LAMA3 LAMA4 LAMC2 LAMP1 LAP3 LBP LCE3C LCK LCMT1 LCN1 LCN2 LCN8 LCP1 LDB2 LDLRAD4 LEAP2 LEPR LGALS2 LGALS3 LGALS8 LGALS9 LILRA1 LILRB1 LILRB2 LIN7C LMAN1 LMO3 LNX1 LOXL3 LPO LRATD1 LRATD2 LRIT3 LRP1 LRP1B LRP5 LRRC25 LRRC4B LRRN1 LRRTM4 LRTM1 LST1 LTO1 LUM LXN LY6D LY75 LYPLAL1 LYSMD3 LYSMD4 LYZ MACO1 MADCAM1 MAGEA3 MAGEA4 MAGEA6 MAGEA8 MAGOHB MAMDC2 MAP1LC3B MAP2K2 MAP4K5 MAPK8 MARCKSL1 MAST4 MAT2B MB MBL2 MCL1 MDH1 MDK MDM2 MDP1 ME1 ME2 MED1 MED10 MED20 MEIS2 MEMO1 MEN1 MESD METTL26 MFAP2 MFRP MINAR1 MIOX MKX MMADHC MMP1 MMP16 MMP2 MMP7 MMRN2 MOB3B MOCS3 MOG MORF4L2 MPIG6B MPP2 MPZL2 MRAP MRFAP1L1 MRPL32 MRPL52 MRPL58 MRRF MRTO4 MSI2 MSMP MSRA MSRB2 MSRB3 MTRF1L MUC1 MX1 MXI1 MYB MYBPC2 MYCBP MYCT1 MYL11 MYL6 MYL9 MYOM2 MYORG MZF1 MZT2A NAGLU NAGS NAP1L1 NARF NATD1 NBR1 NCALD NCF1 NCK2 NCR3LG1 NDP NDRG1 NDUFAF2 NDUFB11 NECAB1 NECAP2 NECTIN1 NECTIN3 NEFL NELFE NELL2 NEUROG3 NFATC1 NFATC4 NFE2L2 NFKBIB NFU1 NID2 NIF3L1 NLRP1 NLRP4 NMRAL1 NMRK1 NMRK2 NMU NOSIP NOTCH2 NOVA1 NPFF NPL NPLOC4 NPPA NPPB NR1D2 NR3C2 NR4A1 NRG1 NRL NRSN1 NSUN6 NT5C3B NT5E NTAN1 NTS NUBP2 NUCB2 NUDT1 NUDT11 NUDT15 NUDT2 NUDT21 NUP210L NUTF2 NXF1 NXT2 OAS1 OAZ1 OBP2B ODAD4 OLFM3 OMG OOSP2 OPALIN OPRPN OPTC OSCAR OSM OSTN OTUD3 OTX1 OTX2 P2RX6 P4HA1 P4HB PABPC3 PACSIN1 PACSIN2 PAK4 PALS1 PANK3 PARP1 PARP16 PAWR PAX8 PAXIP1 PBK PCBP1 PCDH10 PCDH8 PCDHA7 PCDHAC1 PCDHB2 PCDHB7 PCP4L1 PCSK2 PDCD1 PDE2A PDE3A PDE6H PDE9A PDGFD PDHX PDILT PDLIM4 PDZD7 PELO PES1 PFKFB4 PFN2 PGAM1 PGK2 PGR PGRMC2 PHF11 PHGDH PHKA1 PHPT1 PHYH PI15 PIAS4 PIEZO1 PIK3CG PIN1 PIP4K2A PITPNA PITX2 PITX3 PKN1 PLA1A PLA2G12B PLA2G2C PLA2G2E PLA2G7 PLA2R1 PLEK PLEKHA4 PLK1 PLPP4 PLTP PMEL PNLIPRP2 PNMA2 POFUT4 POGLUT1 POLE2 POLR2F POSTN POU2AF1 PPA2 PPARG PPBP PPCDC PPIG PPIH PPIL2 PPIL3 PPM1G PPM1L PPP1CC PPP1R1A PPP1R8 PPP2R1A PPP2R3A PPP3R1 PPP3R2 PRDM1 PRDX1 PRDX6 PRKAR2B PRKCA PRKCB PRKCD PRKCG PRKN PRL PRNP PROS1 PRRG1 PRSS3 PRSS37 PRTN3 PRXL2A PSAT1 PSENEN PSG2 PSG8 PSMA3 PSMB5 PSMB9 PSMD11 PSMD4 PSMD6 PSME2 PSME3 PSTPIP1 PTEN PTER PTGR1 PTH PTPN9 PURB PUS7 PVRIG PYCARD PYCR1 PYDC1 PYY QPRT RAB13 RAB26 RAB2A RAB33A RAB3A RAB3B RAB3IL1 RAB5C RAB7A RAB8B RABEPK RABIF RAC2 RAC3 RACGAP1 RACK1 RAD23A RAD23B RAG1 RALYL RAMP1 RANBP3 RAP1GDS1 RAPGEF5 RBBP4 RBFOX1 RBL1 RBM18 RBM3 RBP1 RBP5 RDH10 RELL2 RFK RFPL3 RFXAP RGS13 RGS4 RHOC RHOG RIGI RILPL2 RIPK2 RMI1 RNASE10 RNASE2 RNASE6 RNF122 RNF128 RNF141 RNF148 RNF34 RNF43 RNGTT RNPEP ROGDI ROPN1B ROS1 RP9 RPIA RPL11 RPLP2 RPP25L RPRD1A RPS12 RPS27A RPS6KB1 RRAGC RRM2B RSPO2 RTCA RTF1 RTKN RTL6 RTN1 RTRAF RYK S100A10 S100A11 S100A14 S100A16 S100A3 S100A4 S100A5 S100A9 S100P SAA2 SAMHD1 SAMSN1 SAMTOR SAP30L SAR1A SAR1B SAT2 SATB1 SCARA3 SCARA5 SCARB2 SCGB2A1 SCGN SCLY SCN4B SDHAF1 SEC61B SEL1L2 SELE SELL SEMA4B SEMA6C SEPTIN1 SEPTIN3 SERAC1 SERF1A SERF2 SERPINA10 SERPINA3 SERPINA7 SERPINB13 SERPINB5 SERPINB9 SERPING1 SERPINH1 SET SETBP1 SETD3 SFTPB SGF29 SH2D1A SH2D1B SH3GL2 SH3GL3 SHCBP1L SHISAL1 SHMT2 SHOX SIAE SIGLEC12 SIGLEC8 SIL1 SIRAL1 SIRT2 SIT1 SIX6 SKIL SKP2 SLAMF8 SLAMF9 SLC14A1 SLC14A2 SLC27A2 SLC35G2 SLTM SMAD2 SMAD3 SMCO2 SMNDC1 SMOC2 SMPDL3A SMTN SMURF2 SNAP29 SNCA SNCAIP SNCG SNIP1 SNRPC SNRPD2 SNTN SNX1 SNX7 SOST SOX6 SPARC SPARCL1 SPAST SPATA22 SPATA33 SPINK1 SPINK14 SPINK7 SPINT1 SPON1 SPR SPSB1 SRM SRRT SSB SSNA1 SSR1 SSU72 ST3GAL2 ST6GALNAC1 ST6GALNAC3 ST6GALNAC6 ST8SIA3 ST8SIA6 STAB1 STAMBPL1 STAR STARD10 STAT6 STC2 STK16 STUB1 STX10 STX18 STX1B STXBP4 SUB1 SULT1A3 SULT2A1 SUMO3 SUSD3 SYK SYT12 SYT2 SYT9 SYTL4 TAC4 TACC3 TAF12 TAFA3 TAGLN3 TAPBP TAT TATDN3 TBC1D25 TBC1D5 TBP TBX3 TBXAS1 TCAP TCEA2 TCEAL1 TCEAL7 TCEAL8 TCF21 TCL1B TCN1 TCP11L1 TCTN2 TDO2 TEAD4 TEC TENM3 TEPSIN TERB2 TFIP11 TFR2 TG TGFB1 TGFBI TGFBR2 TGIF2LX TGIF2LY TGM1 TGM4 THBS1 THSD7A THYN1 TIAM1 TIAM2 TICAM2 TIGAR TIMD4 TIMM10B TINF2 TLK1 TLR1 TMCO5A TMEM119 TMEM154 TMEM52 TMEM87B TMPRSS11D TNF TNFAIP3 TNFAIP6 TNFRSF10A TNFRSF17 TNFSF14 TNFSF15 TNFSF4 TNNI2 TNNI3 TOLLIP TOMM20 TOMM20L TOX3 TP53 TP63 TPM2 TPM3 TPM4 TPP1 TPRKB TPSG1 TRA2B TRAPPC13 TRDMT1 TREM2 TREML1 TREX2 TRIB2 TRIM9 TRMT112 TRMT6 TRUB1 TSN TTC17 TTC27 TTC32 TTC36 TXLNA TXNDC12 TXNRD3 TYK2 TYMP TYRP1 UAP1 UBAC1 UBE2A UBE2B UBE2G1 UBE2G2 UBE2Q1 UBE2S UBL4A UCN3 UFD1 UGP2 UGT1A6 UGT2B15 ULBP2 UNC119B UNC45A UROD UROS USB1 USF1 USP12 USP30 UTP6 VAMP1 VAMP2 VASN VAT1 VEGFA VEGFC VEGFD VGLL4 VIL1 VILL VMA22 VMAC VNN2 VPS4A VSIG8 VSTM1 VTA1 VTN WBP1L WDR26 WFDC3 WFDC5 WFDC8 WFIKKN1 WFIKKN2 WNK3 WNT3A WSCD2 XCL1 XPNPEP1 XPO5 XRCC6 XYLB YBX1 YBX2 YME1L1 YTHDC1 YWHAH YY2 ZBTB16 ZDHHC4 ZFAND2B ZFP36 ZFP91 ZKSCAN7 ZNF174 ZNF18 ZNF180 ZNF415 ZNF566 ZNF580 ZNF69 ZNF696 ZWILCH

Column: ALZ-22-e71063-s002.xlsx-STable2-Unnamed_2; ALZ-22-e71063-s002.xlsx-STable3-Unnamed_2; ALZ-22-e71063-s002.xlsx-STable9-Unnamed_2
Genes (81): ACVRL1 ADH4 AGRP APCS APOE ATP5PB BEX4 BOLA2 CASK CASS4 CCL22 CD3G CD40LG CERS5 CES1 CFB CFI COX7A1 CRISPLD2 CSNK2A2 CTAG1A CXCL3 CYTH3 FAM3A FAP FGF7 GID8 GMPR2 GPC3 GPX2 GSTM3 GZMA HEPH HERC4 HHLA2 IFNA2 IK IL5RA KNG1 LAG3 LCN8 LMO3 LOXL3 LRP1B LUM LXN MMP1 MTRF1L NCF1 NEFL NMRK1 NOVA1 NPLOC4 NUDT15 NUDT2 NUP210L OTX2 PFN2 PIN1 PPIH PRKCA PRKN PTGR1 RAP1GDS1 S100A11 S100A9 SAR1A SERPINA3 SH3GL2 SIGLEC12 SNCA ST6GALNAC3 SYT2 TCEAL8 TGM4 TPSG1 UNC45A VTA1 ZNF415 ZNF580 ZWILCH

Column: ALZ-22-e71063-s002.xlsx-STable4-Unnamed_1
Genes (7): APOE LRP1B NEFL S100A9 SERPINA3 SNCA SYT2

Column: ALZ-22-e71063-s002.xlsx-STable5-Unnamed_2
Genes (761): A2ML1 ABCD4 ABI3 ABRAXAS2 ACE2 ACP1 ACP7 ACTMAP ACVRL1 ADAM8 ADAMTS3 ADAMTS4 ADAT1 ADH4 AGO2 AGR3 AIDA AIFM1 AKR1D1 AKR7A3 ALDH2 AMH AMOT AMT ANGPTL3 ANGPTL4 ANKMY2 ANKRD45 ANKS3 ANTXR1 ANXA13 ANXA7 ANXA8 ANXA9 AOC3 APBB2 APCS APEX1 APEX2 APLN APOA1 APOF APOL1 ARHGAP36 ARHGAP6 ARL8A ARL9 ARMC3 ARPC2 ART5 ASAH2 ASH2L ASMTL ATP1B4 ATP5MF ATP5PB B3GNT4 BAMBI BCAP29 BCL6 BECN1 BGLAP BGN BIRC3 BLMH BMP3 BMPR1B BOLA2 BPIFA2 BPIFB1 BRD2 BRDT BTG2 BTNL9 C1RL C1orf115 C1orf185 C1orf210 C2 C20orf173 C22orf15 C3 CA7 CABP5 CALN1 CANX CAPS CARD19 CASP8 CASS4 CBR3 CCDC167 CCDC9 CCL1 CCL2 CCL23 CCL26 CCL3 CCL3L1 CCL5 CCL8 CCN2 CCN3 CCN4 CCN5 CCNB1 CD164L2 CD244 CD27 CD37 CD3G CD69 CD7 CD81 CD82 CDC37 CDH1 CDH20 CDK2 CDKL2 CEACAM19 CEBPG CES1 CFB CFHR1 CFHR2 CFHR5 CHST14 CHST3 CHST9 CKAP4 CLEC1A CLEC2B CLEC7A CLIC2 CLPSL1 CLSTN3 CLTA CLUL1 CMBL CMTM4 CNDP1 COL10A1 COL13A1 COL2A1 COL3A1 COMMD1 COMMD8 COPS7B COQ8B COX7A1 CPA1 CPXM1 CPZ CR2 CREBZF CREM CRH CRISP2 CRISP3 CRYL1 CSAG2 CSF2 CSNK2A2 CST7 CSTPP1 CTHRC1 CUBN CXCL11 CXCL13 CXCL2 CXCL5 CYB561D1 CYP2C19 DDC DDR1 DDT DECR2 DEFB108B DEFB113 DEFB128 DEFB135 DIMT1 DKK2 DLG3 DNAAF19 DNAJA2 DNAJC11 DNAJC12 DNAJC4 DNER DNMT3L DOCK9 DOHH DPP10 DPP6 DSC3 DSCC1 DSTN DTX1 DTYMK DUSP19 DUSP28 DYNLRB1 E2F5 EDDM3B EDEM2 EEA1 EED EEIG2 EFNA2 EGFR EIF4E2 EIF4EBP1 EIF4EBP2 EIF5A2 ELANE EMC2 ENGASE ENPEP ENPP7 EPHA1 EPHX2 EQTN ERBB4 ERN1 ETHE1 EXOG EYS F10 FABP2 FABP4 FABP5 FAIM FAM151A FAM162B FAM171A2 FAM3B FAM3D FAP FCN2 FGF20 FGFRL1 FGG FIBCD1 FLRT3 FLT3LG FNTA FOLH1 FOXO1 FRG1 FSTL3 G3BP1 GABBR2 GALNT3 GATM GCKR GCNT4 GDF11 GDF7 GFPT2 GH2 GHR GHRL GIMAP6 GLA GLRX3 GMNN GMPR GMPS GNAQ GNGT2 GNRH1 GNS GPHA2 GPR101 GPR68 GPX1 GPX2 GPX3 GRAMD2B GREM1 GRP GSTA4 GSTM3 GSTZ1 GTF2A2 GTF2B GULP1 GZMA GZMK GZMM H2BC12 HAMP HAPLN1 HAVCR1 HBG2 HCK HCLS1 HCN1 HDGFL2 HECTD3 HGFAC HIBADH HIRIP3 HLA-C HLA-DQA2 HMG20B HNRNPA2B1 HOGA1 HOXA5 HS3ST3B1 HS3ST4 HSD17B7 HSPA6 HSPB1 HYKK IFNA16 IFNA5 IFNA8 IFNL1 IFT22 IGFBP2 IGFBP3 IK IL10 IL10RA IL10RB IL12B IL12RB1 IL13RA1 IL17F IL17RE IL18RAP IL2 IL23R IL31 IL31RA IL34 IL36A IL38 IL4I1 IL5 IL5RA ILKAP IMPA1 INHBC INO80E INPP5F IQCF3 IRAK4 IRF4 IRF8 ISL1 ITGA6 ITGAM IZUMO1 KCNA10 KCNAB2 KCNAB3 KCNE3 KCNRG KCTD1 KCTD7 KIF16B KIF23 KIR2DL5A KIR2DS4 KLC3 KLHL12 KLK3 KLK8 KMT5C KNG1 KPNA1 LAG3 LAIR1 LAT2 LCMT1 LCP1 LDB1 LDB2 LDLR LDLRAP1 LDOC1 LGALS13 LGI3 LHB LHCGR LILRA3 LILRB4 LIPN LMNB2 LMO4 LNX1 LOXL2 LRATD1 LRCH4 LRFN3 LRIT2 LRIT3 LRRC25 LRRC3 LRRC37A2 LRRC4B LRRC75A LRRN1 LRRTM1 LRRTM4 LTA LTF LXN LY6G6D LY9 LYG2 LYPD3 LYPD8 LYSMD3 MAGEA3 MAP3K10 MAPK14 MAPK9 MAPKAPK2 MAPKAPK3 MAPKAPK5 MAPRE2 MARCO MASP1 MAT1A MATK MATN4 MBD1 MBNL1 MBNL2 MCM6 MDM4 MED1 MEF2D MEOX2 MEPE METTL2B MFAP3 MFAP5 MGAT4A MICAL1 MIOX MLX MMACHC MME MMGT1 MMP12 MMP17 MMP8 MMP9 MNX1 MRE11 MRFAP1L1 MRPL14 MRPL2 MRPL55 MRRF MSANTD2 MSI2 MST1 MTCP1 MTHFD2L MTHFSD MTMR1 MTMR7 MUC1 MVK MXI1 MYBPC1 MYCT1 MYL12B NAA80 NAAA NADK2 NCF1 NCR3LG1 NDE1 NDUFB6 NECTIN3 NECTIN4 NFATC1 NFIA NFKBIB NGRN NMI NMRAL1 NOSIP NPEPL1 NTAQ1 NTF3 NUBP2 NUDC NXT2 OBP2B OCIAD1 ODAD4 OLFML1 OPHN1 OSCAR P3H1 PADI4 PAEP PAPSS1 PCBP2 PCDH8 PCDHAC1 PCDHB1 PCDHB7 PCK2 PCOLCE2 PDE7A PDGFRB PES1 PFN2 PGRMC2 PI3 PIAS4 PICK1 PIEZO1 PIH1D2 PIK3AP1 PILRA PITX2 PKM PLAT PLAU PLEKHA4 PODXL2 POLD4 POLI POTEM POU2AF1 PPARGC1A PPCDC PPIE PPY PRC1 PRDX4 PRKACA PRLR PROC PROM1 PRPF18 PRSS2 PRSS3 PSG3 PSMA1 PSMC3IP PSME1 PSMG3 PSPH PTGR3 PTK2B PTPN13 PTPN7 PTPRH PXDNL PZP QPRT QTRT1 RAB11A RAB11B RAB26 RAB3IL1 RAB4A RACGAP1 RAD1 RAD51 RAD51D RALYL RBL1 RBM18 RBM3 RBPMS2 RCVRN RECQL REPIN1 RETNLB RIC3 RIPPLY1 RNASE13 RNASEH1 RNF34 RNGTT ROBO3 RPAIN RPL30 RPL38 RPS19 RPS25 RRBP1 RRM2 RRM2B RTCA RXFP1 S100A11 S100A13 S100A14 S100A2 SAA2 SAMD12 SAR1B SARS2 SBSN SCARB2 SCARF2 SCN4B SDF2 SEMA3C SEMG1 SENP1 SEPSECS SERPINA10 SERPINA12 SERPINA6 SERPINB4 SERPINE1 SERPINI2 SETMAR SFTPD SGK3 SH2D3C SHBG SHCBP1L SHOX SIAE SIAH1 SIGLEC11 SIRPA SIRPB1 SIRT1 SIX6 SLAMF7 SLC26A11 SLC27A2 SLC3A2 SLC41A2 SLC5A5 SLC6A14 SLTM SMAD1 SMAD2 SMAD3 SMIM13 SNAP25 SOD3 SORCS2 SOST SPANXN3 SPATA20 SPATA31D4 SPHK1 SPHK2 SPINK1 SPINK9 SPOP SPRED1 SRPK2 SSNA1 SSX4 STOML2 SUN3 SUN5 SUSD1 SYK SYN3 SYT2 TAF12 TAPBPL TARS1 TBP TCEA2 TCEAL1 TCEAL8 TCN2 TCP1 TEC TEF TEX30 TFB1M TGM1 TGM4 THAP2 THSD7A TIAM2 TIFA TIMELESS TIMP1 TK2 TMA16 TMEM106A TMEM234 TMPRSS11A TMPRSS11D TMUB1 TMUB2 TNF TNFAIP8 TNFRSF10A TNFRSF10B TNFRSF14 TNFRSF17 TNFSF14 TNFSF4 TNKS TNNT2 TOM1 TOMM20 TOPBP1 TP63 TPM3 TPP1 TPSB2 TRAF4 TRAPPC6A TRAT1 TREX2 TRIM5 TRIP10 TRPT1 TSN TTC32 TULP1 UGDH UGT1A8 UGT2B15 UPB1 USO1 USP14 USP21 USP3 USP46 VAMP2 VAMP7 VAMP8 VCAN VCPIP1 VGLL4 VMA22 VMAC VPS25 VPS29 VSTM1 VTN WNT10B WWOX XAGE2 YARS2 ZC3H12A ZFP91 ZFYVE27 ZG16B ZNF23 ZNF263 ZNF415 ZPBP2 ZPLD1

Column: ALZ-22-e71063-s002.xlsx-STable6-Unnamed_2; ALZ-22-e71063-s002.xlsx-STable7-Unnamed_2; ALZ-22-e71063-s002.xlsx-STable10-Unnamed_2
Genes (103): ACE2 ACP1 ANTXR1 ANXA13 APCS APOL1 ASMTL BRD2 C1RL C1orf210 CCL2 CCN4 COL2A1 COL3A1 COMMD1 CPXM1 CXCL11 CXCL5 CYB561D1 DIMT1 DNAJA2 DNAJC12 DPP10 ENPEP FGF20 FGG FSTL3 GALNT3 GFPT2 GLRX3 GMPS GPX1 GPX2 GPX3 GRAMD2B GSTA4 GSTM3 HCK HGFAC HLA-DQA2 HS3ST3B1 IFNA5 IK IL10 IL10RA IL36A IL38 INPP5F IQCF3 IRAK4 KCNA10 KCNAB2 KIF16B KIR2DS4 KLK3 KLK8 LAG3 LRFN3 LYPD8 MAPK9 MAPKAPK2 MCM6 MEF2D MRRF MYCT1 NCR3LG1 NXT2 P3H1 PAEP PES1 PFN2 PICK1 POTEM PZP RAB11B RECQL RNF34 RPL30 RRBP1 SBSN SEMA3C SEPSECS SERPINA12 SHBG SIAH1 SLC5A5 SPATA31D4 STOML2 SYN3 TCEAL8 TGM1 TIMP1 TNFRSF10A TNFRSF14 TNNT2 TOM1 TRAF4 TRAT1 TREX2 TRIM5 UPB1 USP14 USP3

Column: ALZ-22-e71063-s002.xlsx-STable8-Unnamed_1
Genes (12): C1RL COL2A1 COL3A1 DPP10 FSTL3 GPX3 HGFAC PFN2 SBSN SEMA3C SLC5A5 TIMP1
